Source: Rummagene, which extracts columns of genes from supplementary tables. Genes are given as human symbols even where the study used another organism, and not in the table's order.

Genes (7): CD44, MMP9, ITGAV, DMP1, ITGB1, SPP1, TIMP1
Column: fncel-16-1096872.nxml--Node_1
Caption: results are visualized in Figures 4A–D, and scores for predicted interactions are summarized in **Table 1**  The combined score of interactions between pair of proteins in STRING database analysisMMP14MMP3CD63CDH1HPXLCN2TIMP3

Genes (7): CDH1, HPX, MMP3, LCN2, MMP14, TIMP3, CD63
Column: fncel-16-1096872.nxml--Node_1_1

Genes (36): ABCB8, TNIP1, LATS1, KIF16B, KIF13A, CDC42EP4, KLHL7, FGD1, SLC35E1, TAOK2, CRYZ, OSBPL6, DOHH, STXBP5, PAIP2B, PARG, CDADC1, NXN, METTL14, PFKP, EIF2AK2, COQ3, PDPK1, THAP1, MAP2K6, ARHGAP21, ZBTB7A, ARL5A, APEX1, ORMDL1, FBXL17, AMT, PEX19, CAMTA2, ASCL4, PARP11
Column: Table_6.XLSX-S3-Unnamed_8
Caption: on the left side of the graph. Complete list of terms is provided in **Supplementary Table 6**  Click here for additional data file

Genes (16): LIN7A, FXYD3, S100A6, TCAF2, RHOV, EGFL6, ADAMTS14, ACSS3, PLET1, ARHGEF37, PHLDA2, KRT17, B3GALT5, COL7A1, SAXO6, LGI4
Column: Table_6.XLSX-S7-Unnamed_8
Caption: on the left side of the graph. Complete list of terms is provided in **Supplementary Table 6**  Click here for additional data file

Paper: PMC9853549
